Paper: PMC10560035
Gene lists read by software from the paper's tables and supplementary files (Rummagene). Names were converted to human gene symbols, whatever the organism studied; row order is not kept.

Column: med-2023-0806.nxml--Gene
Caption: SYBR Green PCR Master Mix (TaKaRa, Tokyo, Japan). GAPDH acted as an endogenous control. **Table 1**  Primers used for qRT-PCRNCAPGBUB1BTOP2ACCNA2NUSAP1UBE2CAURKBRRM2CDK1KIF11
Genes (10): AURKB, BUB1B, CCNA2, CDK1, KIF11, NCAPG, NUSAP1, RRM2, TOP2A, UBE2C
